Source: Rummagene, which extracts columns of genes from supplementary tables. Genes are given as human symbols even where the study used another organism, and not in the table's order.

Genes (426): ABHD11, ACAD8, ACAP2, ACTA1, ADPGK, AFAP1L1, AFG3L2, AFTPH, AGK, AGPAT3, AGPAT5, AHNAK, AK3, AK4, AKAP1, AKR1C2, ALG9, ANKRD61, ANO1, APBB3, APIP, ARMC1, ARPC5, ASZ1, ATAD1, ATP2A2, ATP5F1A, ATP5F1B, ATP5F1C, ATP5F1D, ATP5ME, ATP5MF, ATP5MJ, ATP5PB, ATP5PD, ATP5PF, ATP5PO, ATPAF1, B4GAT1, BAG4, BASP1, BAX, BCL2L1, BOP1, BRAT1, BRI3BP, C1QBP, C8orf82, CALR, CARM1, CAVIN1, CD109, CD151, CD44, CD59, CD63, CD99, CD99L2, CDH1, CDIPT, CDK4, CDS2, CERS2, CHCHD2, CHMP1A, CHST14, CIAO1, CLDND1, CMC2, CNIH4, COA6, COQ8A, COX20, COX5A, CPA4, CRADD, CREG1, CTBS, CTDSP1, CTNNA1, CTNNB1, CTNND1, CTSB, CTSD, CTSL, CUL4A, CXXC1, CYC1, CYP21A2, CYP2S1, CYTH1, DAG1, DAP3, DCAF13, DCP1A, DENND4C, DENR, DERL2, DGLUCY, DHCR24, DHFR, DHX57, DHX8, DIAPH3, DIDO1, DIMT1, DLST, DNA2, DNAH9, DNAJA3, DNAJB11, DNAJB12, DNAJB14, DOCK2, DPH5, DPH6, DSC3, DYNC2H1, EBP, EDRF1, EFR3A, EHD2, EIF1AD, EIF2B4, EMC6, ENDOG, EPB41L1, EPCAM, ERCC3, ERH, ERLIN1, ERMP1, ERO1A, ERP29, EXOC6B, EXTL3, F11R, FASTKD2, FAU, FIP1L1, FKBP11, FKBP9, FLOT1, FREM2, GCC2, GCSH, GLUL, GMEB1, GMNN, GNAQ, GNB1, GNG12, GPD2, GPT2, GRIA2, GRIN1, GRPEL1, GRPEL2, GTF2H1, GTF2I, GTPBP3, GTPBP8, H1-2, HDDC3, HDHD3, HEATR6, HECTD3, HMGB1, HOMER3, HPDL, HSPD1, HYOU1, IGHMBP2, IMP3, INHBA, INIP, INO80D, INTS10, INTS7, ITGA3, ITGAV, ITGB1, ITPRIP, IVNS1ABP, KDF1, KIF21A, KIF3B, LAMB1, LAMP2, LARS2, LEMD2, LETM1, LMOD1, LRRN3, LSM2, LY6D, LYN, MAGED1, MALSU1, MAP1S, MAP7D3, MARCHF6, MARCKS, MARCKSL1, MBP, MCAT, MED1, MESD, MICOS13, MINDY3, MINPP1, MMUT, MPC1, MPRIP, MRM3, MRPL12, MRPL17, MRPL47, MRPS15, MRPS18C, MRPS23, MRPS35, MRPS7, MSH3, MSMO1, MT-ATP6, MT-ATP8, MTERF3, MTFR1, MTMR1, MTMR2, MYADM, MYH8, MYO18A, NCOA6, NDUFB4, NDUFB8, NDUFS6, NFKBIE, NFRKB, NHLRC2, NOA1, NOLC1, NOM1, NSMCE1, NSUN5, NUCKS1, OR9I1, ORC6, OSBPL5, PAK6, PANX1, PARP4, PBXIP1, PCDH19, PCDHB7, PCID2, PDK1, PDZD11, PEDS1, PEX3, PHACTR4, PHLDA1, PLBD2, PLSCR1, PMM1, POLD1, POLD3, POLR3F, POMGNT2, POMK, PPP1R16B, PPP6R1, PRDX3, PRNP, PRORP, PSAP, PTPRC, PTTG1IP, QTRT1, RAB1A, RAB21, RAB3D, RAB5B, RALB, RALY, RANBP6, RAP2B, RBMS3, RCN1, RFT1, RIC8A, RMC1, RNF2, RNF213, RNF25, ROR2, RPL29, RPS25, RPS6KA5, RPS6KB2, RPUSD4, RRM1, RRP1B, RTF2, S100A11, S100A14, S100A16, SAR1A, SCAMP4, SCARB1, SCCPDH, SCD, SDC1, SDC4, SDF2, SDHB, SEC61B, SELENOF, SFT2D2, SGMS1, SIRAL2, SKAP2, SLC1A5, SLC25A15, SLC25A22, SLC25A4, SLC25A5, SLC2A1, SLC38A5, SLC3A2, SLC7A5, SMAD4, SMARCD1, SMG7, SMPD4, SMU1, SNX14, SOD2, SOX15, SPART, SPINDOC, SPPL2A, SQLE, SRD5A3, ST14, STK11IP, STX17, STX5, SUCLG2, SURF2, SYN1, TADA3, TAF5, TBKBP1, TCF12, TDO2, TEX264, TFAM, TFDP1, TGOLN2, THAP11, THBD, THEM6, THSD7A, THUMPD3, TIMM10B, TIMM9, TLK1, TMBIM6, TMEM123, TMEM151A, TMEM33, TMEM40, TMEM97, TMX4, TNFAIP2, TOP3A, TP53BP1, TPBG, TRABD, TREX1, TRIM28, TRIM47, TRMT1L, TSKU, TSPAN1, TSPAN6, TSPYL1, TTC23L, UACA, UBR7, UGT1A9, UPF2, UQCC3, UQCR10, UROD, UTP14A, UTP4, VDAC1, VDAC2, VDAC3, VEZT, VPS18, VPS26B, VPS36, VPS4A, WDHD1, WDR12, WDR33, WDR45B, WIZ, WRAP53, XPNPEP3, XRCC4, XYLT2, YBX3, YES1, ZC3H7A, ZFP36L1, ZNF263, ZNF574, ZNF718, ZNF787, ZNF827, ZNRD2
Column: mmc2.xlsx-Table_S1-Unnamed_1
Caption: the protein level in miR-634-overexpressing cells compared with miR-NC-overexpressing cells (fold change < 1.0) (**Table S1**)  Document S2. Tables S1–S3

Genes (110): ADPGK, AFAP1L1, AFG3L2, AGK, AK3, AK4, APIP, ARPC5, ATAD1, ATP5F1B, ATP5MF, BCL2L1, BRAT1, CALR, CD151, CD63, CDH1, CDIPT, CDS2, CERS2, CREG1, CTSB, CTSL, DGLUCY, DHX8, DIMT1, DLST, DNAJA3, EBP, EHD2, EIF2B4, EPB41L1, EPCAM, ERH, ERP29, FKBP9, GLUL, GNAQ, GNG12, GPT2, GRPEL1, GRPEL2, HECTD3, HPDL, HSPD1, HYOU1, ITGA3, ITPRIP, KDF1, KIF3B, LAMP2, LARS2, LEMD2, MBP, MESD, MINDY3, MMUT, MRPL12, MTFR1, MTMR2, NFKBIE, NHLRC2, NOM1, PANX1, PCID2, PDK1, PEX3, POLD3, POMGNT2, PRNP, PRORP, RAB1A, RAB21, RAP2B, RIC8A, RNF213, RPUSD4, RRP1B, RTF2, S100A14, SAR1A, SCAMP4, SDC4, SDF2, SFT2D2, SKAP2, SLC1A5, SLC25A22, SLC25A4, SLC2A1, SLC38A5, SOX15, STK11IP, STX5, SUCLG2, TFAM, TFDP1, THAP11, THUMPD3, TMEM40, TSPAN6, UROD, VDAC1, VDAC2, VEZT, VPS36, XPNPEP3, YBX3, YES1, ZNF263
Column: mmc2.xlsx-Table_S2-Unnamed_1
Caption: the protein level in miR-634-overexpressing cells compared with miR-NC-overexpressing cells (fold change < 1.0) (**Table S1**)  Document S2. Tables S1–S3

Paper: PMC7695908
